Paper: PMC6019610
Gene lists read by software from the paper's tables and supplementary files (Rummagene). Names were converted to human gene symbols, whatever the organism studied; row order is not kept.

Column: v1.xml-Table_1-Gene
Genes (14): AHR DEF8 ERBIN FOXP1 HERC2 IRF4 MC1R OCA2 PRKN SEC16A SLC45A2 SRC ST3GAL1 TYR
